Paper: PMC4556389
Gene lists read by software from the paper's tables and supplementary files (Rummagene). Names were converted to human gene symbols, whatever the organism studied; row order is not kept.

Column: cas0106-1000-sd3.docx-0-Unnamed_0
Caption: PCR Kits (Qiagen) in a 20 μL reaction. The primer sequences are summarized in **Table S1**
Genes (5): ALDH1A1, HDAC6, MUC2, TFF3, ZEB1
